Paper: PMC12671061
Source: Rummagene, which extracts columns of genes from supplementary tables. Genes are given as human symbols even where the study used another organism, and not in the table's order.

Column: TACS_A_2588910_SM6323.docx-0-Primer_Name
Genes (20): BAG6, CD48, CXCL10, CXCL12, CXCL9, GAPDH, HLA-A, HLA-B, HLA-C, MICA, MICB, NCR3LG1, NECTIN2, PVR, RAET1E, RAET1G, RAET1L, ULBP1, ULBP2, ULBP3
